Gene lists read by software from the paper's tables and supplementary files (Rummagene). Names were converted to human gene symbols, whatever the organism studied; row order is not kept.

Genes (8): ABCC3, DUSP16, DUSP8, LTA, PDGFB, PIK3R3, RAF1, THBS1
Column: ceo-2024-00238.nxml-Table_1-Gene

Paper: PMC11917201
